Paper: PMC7448411
Gene lists read by software from the paper's tables and supplementary files (Rummagene). Names were converted to human gene symbols, whatever the organism studied; row order is not kept.

Column: or-44-04-1299.nxml--Molecular_targets
Caption: miRNAs as EMT promoters compared with EMT inhibitors by targeting the Wnt signaling pathway (**Table II**)  Promotion of EMT by miRNAsGSK3βZNRF3PTEN, Wnt5ASFRP1DKK3BASP1AXIN2, NKD1, DKK2LATS2WIF1, PTEN, Wnt5AE-cadherinST7LRhoGDI1APCBRMS1LDKK1PTENRhoGDI1, ALCAMRASSF6E-cadherin, AXIN2PITX1SMG-1TOP2ACREB1, EP300HOPXFZD5, TMEM92, HNF1BKLF4
Genes (15): APC, BASP1, BRMS1L, DKK1, DKK3, HOPX, KLF4, LATS2, PITX1, PTEN, RASSF6, SFRP1, ST7L, TOP2A, ZNRF3
